Paper: PMC11817604
Gene lists read by software from the paper's tables and supplementary files (Rummagene). Names were converted to human gene symbols, whatever the organism studied; row order is not kept.

Column: 13075_2025_Article_3499.nxml-Table_2-Bovine_Gene
Genes (7): ADAMTS5 COL2A1 ADAMTS4 SOX9 RPLP0 ACAN IL6
